Paper: PMC9449329
Gene lists read by software from the paper's tables and supplementary files (Rummagene). Names were converted to human gene symbols, whatever the organism studied; row order is not kept.

Column: fvets-09-949836.nxml--Unnamed_0
Caption: Antibodies used for flow cytometry are listed in **Table 1**  Antibodies used for flow cytometryCD29CD90CD172 alphaCD44CD73CD105CD45CD14CD34CD79a
Genes (7): CD14, CD34, CD44, ITGB1, NT5E, PTPRC, THY1
